Paper: PMC7956223
Gene lists read by software from the paper's tables and supplementary files (Rummagene). Names were converted to human gene symbols, whatever the organism studied; row order is not kept.

Column: v1.xml-Table_1-Gene
Genes (5): MAP1LC3A, MYH7B, RPL28, PYGL, CAPN12

Column: v1.xml-Table_2-Gene
Genes (13): RGS9BP, CCHCR1, LRP1, PARD6B, SF3A3, DACT1, SFMBT1, POU2AF3, ALDH2, ARPC2, ATP6V1G2, ACTR1B, POU2AF2
